Paper: PMC8553001
Gene lists read by software from the paper's tables and supplementary files (Rummagene). Names were converted to human gene symbols, whatever the organism studied; row order is not kept.

Column: fgene-12-759953.nxml--Genes
Caption: II (Figure 5H). Moreover, the results demonstrated that TUBA1C positively co-expressed with these immune-checkpoints (**Table 1**)  Correlation of TUBA1C with immune-checkpoint in LGGCD274CTLA4HAVCR2LAG3PDCD1PDCD1LG2TIGITSIGLEC15
Genes (8): LAG3, CD274, PDCD1, PDCD1LG2, CTLA4, HAVCR2, SIGLEC15, TIGIT
